Paper: PMC7812488
Gene lists read by software from the paper's tables and supplementary files (Rummagene). Names were converted to human gene symbols, whatever the organism studied; row order is not kept.

Column: RMB2-20-108.nxml--Gene_symbol
Caption: for the amplification of each gene was calculated using the following formula: E% = [−**1**]  Primer sequences used for real‐time PCRVEGFASLC2A1ANGPT1ANGPT2CXCL12PRLIGFBP1HAND2IL15FGF9EEF1A1
Genes (11): ANGPT1 ANGPT2 CXCL12 EEF1A1 FGF9 HAND2 IGFBP1 IL15 PRL SLC2A1 VEGFA
